Paper: PMC4990182
Source: Rummagene, which extracts columns of genes from supplementary tables. Genes are given as human symbols even where the study used another organism, and not in the table's order.

Column: pone.0160654.s007.docx-0-Gene
Caption: women. WC PPI-based association analysis generated a gene network for each investigated WC-related sub-phenotype (**S7 Table**)  Genes and their correspondence p values present in gene network associated with WC-related phenotypes.NI: not included in top-10 PPI modules.(DOCX)  Click here for additional data file
Genes (185): ABL1 ACTB ACTBL2 ACTG2 ACTR3 ADCY3 ADSS1 AKIRIN2 ALB ANAPC13 APP ARHGEF12 ARPC2 ASNSD1 ATF3 ATG12 ATP13A2 AZIN1 BCCIP BIN1 BMI1 BUB1 C1orf105 C6orf136 CABLES1 CACNA1C CAMK2G CAPNS1 CAPSL CASP8AP2 CCHCR1 CDC25A CHEK2 CIITA CLU COBLL1 COL6A1 COPS2 COPS3 CRHR1 CRK CROCC CSE1L CSF2 CSNK2B CST4 CUL1 CYB5A CYP17A1 CYP2A6 DBP DDR1 DDX27 DIS3L2 DOCK3 EEF1A1 EHMT2 ELAVL1 ELMOD1 EZR F2RL2 FARS2 GAB2 GHITM GIGYF2 GMCL1 GNA12 GNAS GRB2 GTF3C2 H1-5 HDAC2 HEY2 HIBADH HINT1 HK1 HLA-B HMGA1 HNRNPA0 HSP90AA1 HYAL1 IDE IFRD2 IGF1 IGFBP3 IL7R ITGA2 KANK2 KLF14 KLF15 KLHL25 KRT35 KRT86 LACTB LDAF1 LMF1 LRP2BP LYAR MAPT MDC1 MICA MOCS2 MYH9 NCOA1 NCOA6 NISCH NOPCHAP1 NOS3 NRDC NRF1 NSD1 NUCLEOLIN NUDCD2 NUP50 OSTF1 PADI2 PARP2 PCK1 PDIA3 POLL POLR2C POU5F1 PPIE PRKCA PSMB5 PSMC3 PSMD14 RAB7A RARS1 RASSF1 RB1 RBMS1 RIC8B RIOK2 RIT1 RNF32 RPA1 RPAIN RPS27A RXFP3 RYBP SDHB SEC61A1 SF3B4 SHKBP1 SIRT1 SLBP SLC16A4 SNRPB SNX13 SORL1 SOX8 SREBF1 STAU1 STK32C STOML3 STON2 SYNJ2 SYPL1 TBCB TCEA1 TEAD1 TGFB2 THG1L THRA TNPO3 TP53 TP73 TRIM21 UBC UBE2G1 UCN UGT1A4 UIMC1 USP45 USP8 VTA1 WIPI1 XBP1 XPO1 YWHAE YWHAG ZFPM1 ZHX2 ZNF343

Column: pone.0160654.s003.docx-0-Gene
Caption: sub-phenotypes (i.e., distribution, phenotypic variability, and extreme phenotype differences). The three BMI-related gene networks (**S3 Table**)  Genes and their correspondence p values present in gene network associated with BMI-related phenotypes.NI: not included in top-10 PPI modules.(DOCX)  Click here for additional data file
Genes (337): ACSM5 ACTR5 ACTR8 ADAMTS7 ADAT3 ADCY3 ADPGK ADRB2 AGBL2 ANAPC7 ANKRD26 APC APEH APP ARHGDIB ARHGEF2 ARNT ARPC1A ARPC2 ARPC3 ARRB1 ART4 ATG12 ATP2A2 ATXN1 BAG3 BAIAP2 BAK1 BCAN BCL2L10 BCL6 BDNF BMAL1 BMPR2 BNIP1 BRCA1 BRD9 BTBD2 BUB1B C1QBP CA2 CAMKK2 CBL CBX1 CBX4 CCDC92 CCN1 CCND1 CCNH CD58 CD84 CDC42 CDC42EP3 CEBPB CERT1 CES3 CHPF CKAP2L CLIP1 CNDP1 CNDP2 COL9A1 COMP COP1 CRB2 CREBBP CRNN CSDE1 CSF2RB CSNK1E CSNK1G2 CSNK2A1 CSNK2B CUL3 CWF19L2 CYP20A1 CYRIB DAAM1 DBNL DCUN1D1 DDB2 DDX17 DDX6 DGKG DHX57 DLG1 DNAJB4 DNM1 DNMT3B DYNC1I2 ECT2 EFEMP2 EHMT2 EIF3E ELAVL1 EP300 EPHB6 ERP27 ESR1 ETV5 EXOSC10 FAM131C FBXO17 FBXO48 FBXO6 FCGR2C FLCN FN1 FNBP4 FTO FUBP1 GAB2 GNB4 GNG2 GOLGA2 GPN3 GRB2 GRHL1 GRHL3 GRK5 GRN GTF3A GUF1 H4C1 HAAO HDAC1 HDAC3 HERC2 HERC4 HIP1 HNRNPA0 HOXA10 HOXA11 HOXA9 HOXB3 HSD17B4 HSP90AA1 HUS1B IDH2 IL17RB IL21 IL5 IL5RA ILRUN ING1 IPO9 IRF9 JRK JUND KAT2A KAT2B KATNIP KBTBD4 KCNAB1 KCTD15 KCTD21 KHDRBS1 KIF13B KPNA1 KRT14 LDHA LEO1 LMNA LMTK1 MADD MAGOH MANBA MAP1A MAP2 MAP2K4 MAP2K5 MAP3K4 MAP3K7 MAP3K8 MAPK1 MAPK14 MAPK6 MAPK8 MCC MCM3 MCRS1 METAP2 MKI67 MMP3 MPST MRM3 MRPL51 MRPS15 MTA3 MTCH2 MTIF3 MYOZ1 NAPA NCAM1 NCAN NDFIP2 NDUFS3 NEDD4L NFKB1 NHERF1 NPM3 NPPA NR1H3 NR3C1 NRF1 NTRK2 NUCLEOLIN NUDT3 NUP107 NUP160 NUP88 OPA1 PABPC4 PACSIN1 PAFAH1B1 PARP2 PCNA PELI2 PHC2 PIK3C3 PIK3R2 PKIA PLA2G4C PLCG1 PLEKHA5 PML POLM POM121C POT1 POU5F1 PPP1CC PPP3CC PRDX3 PREPL PRKAA2 PRKN PRMT5 PSMC3 PTBP2 PTPMT1 PTPN11 PTPRN RABEP1 RACK1 RAD9A RAE1 RAPSN RARB RASL11B RB1CC1 RBM39 RNF19A RPL27 RPL6 RPS10 RPS18 RPS2 RPS25 RPS27L RPS3A RXRB S100A10 SAMD4B SCG5 SEC13 SEC16B SERTAD2 SETDB1 SFXN2 SHMT1 SHTN1 SIAE SIN3A SIRT1 SLC27A4 SLC43A1 SMAD3 SMG1 SPCS2 SPI1 SPOCK1 SPOCK3 SPTAN1 SREBF2 STK17A STK25 STX18 SUFU SUMO2 TAL1 TARDBP TCF7L2 TELO2 TFAP2B THG1L TMED5 TMSB10 TNF TNFRSF14 TNR TNRC6A TNRC6B TOP1 TOP3B TP53 TP53BP1 TP63 TRIM33 TRIM8 TRPC3 TRPV1 TUBA4A TUBGCP4 UBAP2 UBC UBD UBE2B UBE2Q2 UBE2R2 UBQLN4 UGP2 UPF1 VAMP2 VAV1 VIL1 VPS29 VPS4B WBP2 WDR59 WWOX XPO1 YEATS2 YKT6 YWHAG YWHAZ ZBTB10 ZC3H4

Column: pone.0160654.s009.docx-0-Gene
Caption: and females. PPI-based association analysis defined a gene network for each investigated WHR sub-phenotype (**S9 Table**)  Genes and their correspondence p values present in gene network associated with WHR-related phenotypes.NI: not included in top-10 PPI modules.(DOCX)  Click here for additional data file
Genes (332): ABI3 ACADVL ACTBL2 ACTG1 ADA AFP AKT1 ANKFY1 ANTXR1 AP1G2 AP1S1 APBA1 APP ARF5 ARHGEF11 ARHGEF2 ARMC9 ARPC2 ASGR1 BAP1 BCAS2 BCAT2 BEGAIN BPNT2 C11orf68 C1orf105 CACNA2D3 CACNG2 CAMK1 CAP1 CAPNS1 CASP7 CASP9 CBL CBR4 CCDC33 CCDC43 CD34 CDC25A CDKAL1 CEBPA CEP250 CEP72 CFB CHEK2 CIB1 CKB CLDN11 CLDN3 CLDN5 CLDN7 CLDN8 CLGN CLK2 CMYA5 CNKSR1 CNTN1 COBLL1 COL6A1 CORO7 CRTAP CSDE1 CSNK1A1 CSNK2B CSRP1 DAPK1 DAXX DBI DLG1 DLG4 DNAJA3 DNAJC28 DOT1L DPPA3 DR1 DUSP6 DVL2 E2F3 EHD1 EHMT2 EIF5A EIF6 ELAVL1 ELP1 ENAH EPRS1 ERBB2 ERBIN ERGIC3 ESR1 ESS2 EYA1 F2RL2 FAF1 FBXL4 FBXO6 FBXW10 FCGR2C FEZ1 FN1 FNBP1 FYN GABARAP GFI1 GGA1 GIPC1 GJA3 GLIS2 GMNN GNAI2 GNB2 GNB5 GPS2 GPSM2 GRIK2 GTF3C2 HADH HDAC1 HEY2 HGD HINT2 HIVEP1 HJURP HLA-B HMGA1 HMGN2 HMOX1 HMOX2 HNRNPA0 HNRNPK HOXA10 HOXA11 HOXA3 HOXC10 HOXC11 HPD HSP90AA1 HSPA1A HSPG2 HTATIP2 IKBKE IL7R IMMT IMPDH1 IPO5 ITCH ITGA2 ITIH4 ITPR1 JUN KCND2 KCNE3 KDELR1 KIAA0408 KIFC1 KIFC2 KISS1 KRT7 KRT82 LAMB1 LIMS1 LRP11 LUZP1 MAPK8IP2 MAPT MCM5 MCRS1 MDFI MDM2 MED9 MEIS1 MEN1 MMP24 MRPS6 MSH2 MTNR1A MYH2 MYH9 MYPN NCSTN NDUFS5 NFATC1 NFATC2 NISCH NMD3 NMT2 NPLOC4 NR2C2 NR3C2 NR4A2 NRDC NRF1 NSF NUDT22 OGG1 OPTN OTUD6B OVOL1 OXSM PABPC1 PARP1 PARP12 PDE12 PDLIM5 PFAS PFDN1 PHF23 PHF7 PHGDH PHLDA3 PICK1 PIK3R2 PLCG1 PLXND1 POLL POLR2A POU2F3 PPARG PPM1G PPP1R10 PPP1R14C PPP1R9A PRKAB2 PRKACB PRKCD PRKDC PRPF4 PSENEN PSG2 PSMB2 PTBP1 PTER PTPN12 PURA PWP1 PYGM RAB1A RAB3D RAB3IP RAD51C RAD54L2 RAI1 RANGRF RASD1 RASSF1 RBBP5 RCOR1 REV1 RGS19 RGS9 RIBC2 RIOX2 RNF150 RPA1 RPA3 RPL17 RPL18 RPL18A RPL31 RPL5 RPS6KA1 RPS6KA5 SACK1C SDHA SEC23A SF1 SF3A2 SHTN1 SLC2A4 SLC30A9 SLC5A6 SMURF1 SNAP25 SNRPB SNUPN SNX17 SOCS6 SREBF1 STAB1 STAT1 STK38L STN1 TBX1 TERF2 TGM2 TIAL1 TINF2 TIPRL TJP1 TMCC1 TMOD2 TMPO TNNC1 TOM1 TOM1L2 TOMM40 TP53BP2 TPM3 TRAF6 TRIM24 TRIM54 TSPAN3 TSPO TTC23 TTN TTR TUBB TUBB1 TYRP1 UBC UBE2G1 UBE2I UBL7 USP15 VAMP8 VASN WARS2 WNK1 WT1 XBP1 XPNPEP1 XPO1 YWHAG YWHAQ YY1AP1 ZBTB9 ZC3H4 ZFP28 ZNF45 ZNF593 ZNHIT6 ZYX

Column: pone.0160654.s006.docx-0-Gene1
Caption: 1.5. The analysis of long-distance genotypic LD identified numerous significant LD pairs (Fig 3; **S6 Table**)  Significant long-distance genotypic LDs observed in Height-associated gene networks.(DOCX)  Click here for additional data file
Genes (77): ACO1 ANKS1A ATG7 BPHL C6orf15 CDSN COL13A1 COL5A2 CSF2 CUL1 DZIP3 FAM193A FN1 FNDC3B FOXO3 GAB1 GABBR1 GLS GNA12 GOLGA2 H1-2 HAL HECW2 HLA-B HSP90AA1 HSPA14 IGFBP5 ILK ING1 KALRN KCNJ5 LACTB LMBRD2 LRRC20 MAGI2 MCC MICA MICB NLK NOTCH4 OR2H1 PBX2 PIK3R3 PKN2 PRKCA PRPSAP2 PTPN13 PTPRJ RGS4 RMI1 RNF39 ROPN1 RPA3 SCMH1 SEC61A1 SETMAR SGCD SLIT2 SNX27 SRM STAT1 SYT1 TEK TENT5A TGFBR3 THSD7A TMEM167A TRAF3IP2 TRIM13 TRIM27 TSLIG2 TTN TVP23B ULK4 ZNF195 ZNF311 ZNF638

Column: pone.0160654.s006.docx-0-Gene2
Genes (74): ACAN ADCY4 AOPEP APOL1 APP ARFGEF2 ATXN1 BCAS3 CA5A CDK6 CIZ1 COL13A1 CPNE1 CSF2RB CYP2C9 DIS3L2 DOT1L DYM EFCAB6 ESR1 F7 FARP2 FGD3 GABBR1 GH2 GNAS GOLGA6A HRK ILK IP6K3 IQGAP1 JARID2 KANSL1 KCNQ5 MAGI2 MASP1 MEA1 MICA MOG MPPED1 MRPS22 MYH7B NCOR2 NFE2L1 NFIC NUP205 PDIA4 PDZD7 PHF20 PLEKHJ1 PNPO RAB27A RASL10A RBM12 RFLNA RGS20 RNF39 SERPING1 SMAD3 SPATC1L SPRED1 SULT4A1 SUPT3H TBC1D4 TRIM13 TSC22D1 TTLL6 TYMS UQCC2 XPNPEP1 ZBTB32 ZDHHC5 ZNF462 ZNF484

Column: pone.0160654.s004.docx-0-Gene1
Caption: > 1.5. Calculating the long-distance genotypic LD, we observed significant LD pairs (Fig 1; **S4 Table**)  Significant long-distance genotypic LDs observed in BMI-associated gene networks.(DOCX)  Click here for additional data file
Genes (19): ABHD16A APC ATXN1 BCAS2 CATIP CCNH HSP90AA1 IFFO1 MANBA MAP2K5 MCRS1 MRPS15 NTRK2 OR2H2 PDZK1IP1 RARB SELENOK SMAD3 SWI5

Column: pone.0160654.s004.docx-0-Gene2
Genes (16): ADPGK APP DHX33 FTO GOLGA2 IL21 PRKN RASL11B SLC27A4 SMAD3 SNX11 THG1L TNRC6B UBAP2 WWOX ZBTB10

Column: pone.0160654.s010.docx-0-Gene1
Caption: 1.5. Among these WHR-related gene networks, we observed significant long-distance genotypic LD (Fig 7; **S10 Table**)  Significant long-distance genotypic LDs observed in WHR-associated gene networks.(DOCX)  Click here for additional data file
Genes (9): CACNA2D3 CLGN CORO7 HGD HLA-B HNRNPK PPARG SCOC STK38L

Column: pone.0160654.s010.docx-0-Gene2
Genes (11): ABHD16A APOL1 APP CDKAL1 CORO7 ELP1 MED9 RPS6KA5 SAP18 SNAP25 TIAL1
